Paper: PMC6898719
Gene lists read by software from the paper's tables and supplementary files (Rummagene). Names were converted to human gene symbols, whatever the organism studied; row order is not kept.

Column: 41408_2019_262_MOESM2_ESM.xlsx-Suppl_Table_1-Supplemental_Table_1_List_of_genes_sequenced
Caption: the QIAamp DNA Mini kit (Qiagen, Inc., Valencia, CA). Two timepoints were sequenced for BPDCN-**1**  Supplemental Tables
Genes (606): ABCC9, ABL1, ACBD6, ACD, ACTG1, ACTN2, ADAM28, ADAM7, ADAMDEC1, ADIPOR2, ADNP2, ADPRS, AIFM3, AKT1, ANK1, ANKRD11, ANKRD26, ANKRD37, ANO1, ANP32E, ANPEP, AP1S3, AP3M2, AP3S2, APH1A, ARHGEF3, ARID1A, ARID1B, ARID2, ARID5B, ARNT, ARPP21, ASB7, ASPSCR1, ASXL1, ATF7IP, ATG4B, ATG7, ATM, ATP5F1E, ATRN, ATRX, AXIN2, B2M, B4GALNT3, BAGE, BAGE4, BCL10, BCL11A, BCL2, BCL2L1, BCL6, BCL7A, BCOR, BCR, BIRC3, BLK, BMI1, BMP8A, BMP8B, BRAF, BRCA1, BRCA2, BRCC3, BRD4, BRINP3, BRIP1, BTG1, BTK, BTLA, CA14, CABLES2, CACNA1A, CALR, CARD11, CBL, CBLB, CBLN2, CBX8, CCDC66, CCDC77, CCND1, CCND2, CCND3, CCNE1, CD160, CD200, CD274, CD58, CD79A, CD79B, CDC42EP4, CDK2, CDK4, CDKAL1, CDKN2A, CDKN2C, CDX2, CEBPA, CEBPE, CFAP97, CHD2, CHD6, CHEK2, CHL1, CHMP4B, CHUK, CIITA, CKS1B, CLCF1, CLDN5, CLPTM1L, CNOT3, CNTN2, CNTN4, CNTN6, COL4A5, COL8A2, COPS9, COX4I2, CPM, CREBBP, CRLF2, CSF2RA, CSF3R, CSMD1, CSNK2A1, CTBP1, CTBP2, CTCF, CTDP1, CTLA4, CTNNA1, CTSZ, CUL3, CUL5, CUX1, CYLD, D2HGDH, DAXX, DCLRE1C, DDX3X, DDX41, DGKK, DIS3, DKC1, DLC1, DMD, DMRTA1, DNAI7, DNAJB5, DNM2, DNMT1, DNMT3A, DNMT3B, DOCK8, DOK6, DUSP22, E2F3, EBF1, ECT2L, EED, EGFR, EGR1, EGR2, ELANE, EMB, ENSA, EP300, EPCAM, EPHA7, EPOR, ERBB2, ERG, ETNK1, ETNK2, ETV6, EXOC2, EYS, EZH2, F8, FAM107A, FAM177A1, FANCA, FANCB, FANCC, FANCD2, FANCE, FANCG, FANCI, FANCL, FAS, FAT1, FAT3, FBRS, FBXO25, FBXW7, FER, FGFR3, FHIT, FLI1, FLT3, FOXA1, FOXD4, FOXP1, FRMPD4, FRS2, FTHL17, FYN, G6PC3, GAB2, GAB3, GAGE1, GAGE2A, GALR1, GATA1, GATA2, GATA3, GCSAM, GFI1B, GFOD1, GNA13, GNAS, GNB1, GNB4, GNMT, GOLPH3L, GOLT1A, GPC1, GPHRA, GPM6A, GPR143, GPR35, GPRC5A, GSC2, GTPBP2, H1-4, H2AB2, HAX1, HCN1, HDLBP, HELT, HELZ2, HEYL, HIC2, HNRNPK, HPCAL4, HRAS, HUS1B, ICOS, ID1, ID3, IDH1, IDH2, IFNA1, IFNA13, IFNA2, IFNA5, IFNA6, IFNA8, IFNE, IGF1R, IKBKB, IKZF1, IKZF2, IKZF3, IL1RAPL1, IL6R, IL7R, ING5, IQSEC3, IRAK1, IRAK4, IRF1, IRF2, IRF4, IRF7, IRS2, IRS4, IRX4, ITPKB, JAK1, JAK2, JAK3, JARID2, JUN, KANK1, KATNAL1, KCNG2, KCNJ13, KCNMB2, KDM4C, KDM5A, KDM6A, KIF1A, KIF26B, KISS1, KIT, KLHL6, KLHL9, KLLN, KMT2A, KMT2C, KRAS, LAGE3, LAMB4, LEF1, LETM1, LETM2, LGSN, LINGO2, LINS1, LMNTD1, LPAR6, LRP2BP, LRRN2, LTB, LTF, LTO1, LUC7L2, LYN, LYZ, MACF1, MAD2L1BP, MALT1, MAP2K1, MAP3K1, MAP3K14, MAPK1, MAX, MCL1, MDM2, MDM4, MECOM, MED12, MEF2B, MEF2C, MESP1, MESP2, MFN1, MGA, MPL, MRPS18A, MRPS21, MS4A1, MTAP, MYB, MYC, MYCL, MYCN, MYD88, NBN, NBPF11, NCOR1, NCOR2, NEDD9, NEFL, NEFM, NELFCD, NETO1, NF1, NFASC, NFATC1, NFE2, NFKB1, NFKB2, NFKBIA, NFKBIE, NINJ2, NKD2, NKX2-1, NKX2-6, NKX3-1, NLRP9, NMU, NOTCH1, NOTCH2, NOTCH3, NPM1, NR3C2, NRAS, NSD2, NSD3, NT5C1A, NT5C2, OXCT2, PABPC4, PAG1, PAK3, PALB2, PARD6G, PARP1, PARP2, PARP8, PASK, PAX5, PAX9, PDCD1, PDCD1LG2, PDCL2, PDE4D, PDGFRA, PDGFRB, PDX1, PDZK1, PEG3, PEX11A, PEX6, PGPEP1L, PHF6, PHIP, PIGA, PIK3C2B, PIK3CA, PIK3CB, PIK3CG, PIK3R1, PLA2G2D, PLAGL2, PLCG1, PLCG2, PLEKHA6, PLEKHO1, PLIN1, PMAIP1, PMS2, POFUT1, POLB, POLD4, POLH, POLR1C, POT1, POTED, POU2AF1, POU5F1B, PPARG, PPIE, PPIL2, PPM1D, PPP1R15B, PPP1R7, PPP2R2A, PPP2R3C, PPP2R5D, PRDM1, PRELID3B, PRKCB, PRORP, PRPF3, PRPH2, PRPS2, PRR14, PTCRA, PTEN, PTPN1, PTPN11, PTPRD, PTPRG, RAB20, RAD21, RAD51C, RAG1, RAG2, RANBP1, RASA2, RASA3, RB1, RBFA, RBFOX1, REL, RELA, RELB, RELN, REN, RFPL4A, RFX3, RHOA, RIPK1, RNF115, RNF144B, ROBO1, ROBO2, ROR1, RPL10, RPL5, RPL7L1, RPRD2, RTEL1, RUNX1, RUNX2, SAMD4B, SAMHD1, SDHA, SEMA4B, SEPTIN5, SETBP1, SETD2, SETDB1, SF3B1, SGK1, SH2B3, SHH, SLBP, SLC12A7, SLC25A21, SLC25A4, SLC6A12, SLC6A13, SLC6A18, SLC6A19, SMAD2, SMAD4, SMC1A, SMC3, SMC5, SNED1, SNTN, SNX25, SNX7, SOCS1, SOX13, SOX2, SOX4, SOX5, SP140, SPATA12, SPEN, SPIB, SRSF1, SRSF2, SRSF7, STAG1, STAG2, STAT1, STAT3, STC1, SUZ12, SYK, SYNM, TACC3, TAFA1, TANC2, TBCC, TBL1X, TBL1XR1, TCF3, TENT5C, TET1, TET2, TGDS, THAP4, TJAP1, TLR2, TLR9, TMEM129, TMEM191C, TMEM94, TMX3, TNFAIP3, TNFRSF14, TNKS, TOX, TP53, TPTE, TRAF2, TRAF3, TRAF6, TRIT1, TSPAN31, TTLL13, TUBB1, TUBD1, TUSC3, TXNL4A, TYK2, U2AF1, U2AF2, UBQLN4, UBR5, UFSP2, URAD, USP12, USP29, VGLL4, VOPP1, VPREB1, VPS45, WASHC1, WEE1, WNK1, WT1, XPR1, YEATS4, YIPF3, YWHAZ, ZAP70, ZC3HC1, ZMAT3, ZMYM2, ZMYM3, ZNF217, ZNF596, ZNF639, ZNF703, ZNG1A, ZRSR2

Column: 41408_2019_262_MOESM2_ESM.xlsx-Suppl_Table_2-Unnamed_1
Caption: the QIAamp DNA Mini kit (Qiagen, Inc., Valencia, CA). Two timepoints were sequenced for BPDCN-**1**  Supplemental Tables
Genes (6): ASXL1, EZH2, SRSF2, STAG2, TET2, ZRSR2

Column: 41408_2019_262_MOESM2_ESM.xlsx-Suppl_Table_3b-Unnamed_1
Caption: the QIAamp DNA Mini kit (Qiagen, Inc., Valencia, CA). Two timepoints were sequenced for BPDCN-**1**  Supplemental Tables
Genes (27): ARPP21, ATF7IP, CARD11, CDKN2A, CTNNA1, DIS3, EGR1, ETV6, FANCD2, FLT3, FNDC3A, FOXP1, GPRC5A, IKZF1, IRF1, MGA, MYD88, PDGFRB, RB1, RHOA, ROBO1, SAMHD1, SETD2, SUZ12, TGDS, TLR9, TP53
